Source: Rummagene, which extracts columns of genes from supplementary tables. Genes are given as human symbols even where the study used another organism, and not in the table's order.

Genes (1235): AACS, ABCA13, ABCC5, ABCG1, ABHD17C, ABLIM2, ABR, ACAP3, ACKR3, ACP5, ACSS1, ACTL7B, ACTR3B, ACTRT2, ACYP1, ADAM12, ADAM15, ADAR, ADARB2, ADCK5, ADCYAP1R1, ADIG, ADISSP, ADM, ADO, ADSL, AFG2B, AGAP1, AGL, AGPAT2, AGPAT3, AHCY, AHDC1, AJAP1, AK3, ALAD, ALDH2, ALDH3B2, ALDOA, ALG1, ALG10, ALG10B, ALG6, ALK, ALKBH4, ALKBH5, AMN, ANAPC1, ANAPC4, ANKRD13D, ANKRD27, ANKRD30BL, ANKRD39, ANKRD52, ANPEP, ANXA2, ANXA4, AP1M1, AP1S1, AP2A2, APOLD1, ARFGEF2, ARHGAP45, ARHGEF1, ARHGEF4, ARID3B, ARID5A, ARL17B, ARL4C, ARL6IP4, ARMC5, ARMH3, ARNT2, ARPC5L, ARRDC1, ARSA, ASAP2, ASB1, ASGR1, ASGR2, ASL, ATAD2B, ATG4D, ATN1, ATP10A, ATP13A2, ATP4A, ATP8B1, ATRN, AVEN, B3GALT4, B4GALNT4, BAG3, BAHD1, BCKDK, BCL11A, BCL2, BCR, BDP1, BEGAIN, BEND6, BET1L, BICC1, BIN1, BMAL1, BMP2, BNC2, BNIP3, BOK, BOLA3, BPI, BRD1, BRD7, BRD9, BRF1, BRI3BP, BTBD6, BTG3, BUB3, C10orf120, C12orf75, C14orf180, C16orf54, C17orf67, C1orf21, C1orf216, C1orf52, C3orf70, C4orf36, C5AR1, C6orf136, C7orf33, C9orf40, CABLES1, CACNA1I, CACNB3, CACNG1, CALML5, CALY, CAMK1, CAMK1D, CAMSAP1, CAMTA1, CAPZB, CARTPT, CASP2, CASP7, CASQ1, CASZ1, CBFA2T3, CBX1, CCAR2, CCDC200, CCL17, CCND3, CCNE1, CCT7, CCT8L2, CD300A, CD300H, CD58, CD59, CDC25A, CDC27, CDC42EP4, CDCP2, CDH4, CDHR2, CDK14, CDK2AP1, CDK5R1, CDKN2B, CDPF1, CDYL2, CELF2, CELF5, CEP41, CEP72, CEP78, CFAP20, CHD5, CHID1, CHKA, CHLSN, CHST2, CISD3, CIZ1, CKS2, CLASRP, CLCN7, CLK3, CLMN, CLNS1A, CLPP, CLSTN1, CLTB, CMKLR1, CNNM2, CNNM3, CNOT3, CNRIP1, CNTNAP5, COA7, COASY, COBL, COG7, COL22A1, COMMD5, COPS6, COPS7B, COPS8, CPEB3, CPM, CPSF1, CPVL, CRB2, CRIM1, CROCC, CRTC3, CRYL1, CSF2RB, CSK, CTF1, CTNND2, CTSL, CUL7, CWH43, CYB561D1, CYBRD1, CYC1, CYP46A1, CYP4F12, CYP4F2, CYRIA, CYTH3, D2HGDH, DAAM1, DAB2IP, DAGLB, DBNDD2, DCAF10, DCBLD1, DCLK1, DCTD, DCUN1D2, DDIT4, DDRGK1, DDX51, DECR2, DEFB115, DENND11, DENND5A, DEPDC1B, DEPTOR, DFFA, DGKG, DGKH, DHCR7, DHTKD1, DIABLO, DIS3L2, DLG2, DLGAP4, DNAJB6, DNAJC3, DNAJC30, DNMT1, DNPH1, DOCK10, DOK3, DPF1, DSCAM, DUS1L, DUS2, DUSP16, DUSP23, DVL1, DYRK1B, DYSF, E2F3, E2F5, E2F6, ECPAS, EDF1, EDN3, EEF1AKMT3, EEF1B2, EEPD1, EFCAB13, EFCAB6, EFHC1, EHBP1, EHD1, EIF2AK2, EIF4A3, EIF4E3, EIF4ENIF1, EIF5A, ELAVL3, ELK3, EMB, EMC9, EOGT, EPAS1, EPB41, EPHA3, EPS15L1, ERCC3, ERG, ERI2, ERMP1, ESPNL, ESYT1, ESYT2, EVI5L, EVL, EXD3, EXO5, EXOC6, EXOSC6, F11, FAAP100, FADS2, FAIM, FAM117A, FAM167A, FAM184A, FAM20A, FAM20C, FAM222A, FAM53A, FAM89B, FANK1, FAR2, FASN, FBN2, FBXO21, FBXW4, FCER2, FCGRT, FCMR, FCN1, FES, FGD3, FGFBP3, FHDC1, FHIP2B, FHOD1, FIS1, FKBP4, FLII, FLT1, FLVCR1, FLYWCH1, FLYWCH2, FN3KRP, FOSL1, FOXO1, FRAT1, FRG2B, FRMD4B, FRMD8, FSCN1, FSCN2, FUCA2, FURIN, FYN, FZD2, FZD7, FZD8, GADD45A, GALE, GALNT17, GALNT18, GALNT9, GALR1, GAP43, GAPVD1, GARIN5A, GATA3, GATD3, GCH1, GCNT1, GCNT2, GEMIN4, GEMIN7, GFER, GFOD1, GFRA2, GGTA1, GID4, GIT1, GK5, GLDC, GLI4, GLMP, GLRX3, GMDS, GMEB2, GMPPB, GNA15, GNB1L, GOLM1, GON4L, GOT2, GPC1, GPHN, GPN3, GPR137C, GPR15LG, GPR35, GRB10, GRHL1, GRIN2A, GRM4, GSE1, GTF2I, GUSB, GYG1, H2AX, H3C4, HAAO, HABP4, HARS2, HCFC2, HCN1, HDAC3, HDGFL2, HEBP2, HEG1, HEMK1, HERC3, HEXB, HEXIM1, HFM1, HIGD1A, HINT2, HIP1, HK1, HMCES, HMG20B, HNF1A, HRAS, HS3ST2, HS6ST1, HSH2D, HSPB9, HSPBP1, HTR7, HTRA1, ICA1, ICE1, IDH3A, IER3IP1, IFFO2, IFITM10, IFRD2, IFT140, IGF2BP2, IL12RB1, IL31RA, INF2, INKA2, INPP5A, INPP5E, INSIG1, INSR, INTS1, IPO5, IPPK, IQGAP2, IQSEC1, IRX5, ITGAX, ITGB1BP1, ITGB5, ITPRIPL2, JADE2, JAG1, JAKMIP1, JMY, KATNAL1, KCNAB2, KCNB1, KCNH2, KCNIP3, KCNJ18, KCNK9, KCNMA1, KCNN4, KCNQ1, KCNQ3, KCTD1, KCTD11, KCTD15, KDELR1, KDM4B, KDM5B, KEAP1, KIAA0232, KIF1C, KIF21B, KIF22, KIF23, KISS1, KLF2, KLF6, KLF9, KLHL11, KLHL17, KLHL38, KLHL42, KNDC1, KPNA1, KSR2, L2HGDH, LAMC3, LARP1B, LBR, LBX2, LDLRAD4, LETM1, LGR6, LHFPL2, LIMD1, LIMK2, LITAF, LLGL1, LMF1, LMNB2, LMO2, LMTK3, LOC102724652, LOC124900286, LRCH4, LRP8, LRPAP1, LRRC14, LRRC24, LRRC27, LRRC59, LRRFIP1, LRSAM1, LSM10, LSM12, LSM14A, LSM3, LSM4, LY6D, LYL1, LZTS2, MACF1, MACROH2A2, MAD1L1, MADCAM1, MAEA, MAG, MAGEL2, MAGI3, MAMDC2, MAML3, MAN1C1, MAN2B2, MAP4K4, MAP4K5, MAP7, MARCKS, MB, MBLAC1, MBLAC2, MBOAT7, MBP, MCAT, MCFD2, MCM5, MCM7, MDFIC, ME1, MFSD2A, MGLL, MICAL2, MIDEAS, MIER2, MIER3, MIF, MLX, MLYCD, MMEL1, MN1, MND1, MON1A, MORN1, MOSMO, MOSPD3, MPC1, MPG, MPV17L2, MRM1, MRNIP, MRPL20, MRPL23, MRPL4, MRPL43, MRPS2, MRPS25, MRPS26, MRPS28, MRPS34, MRTFB, MRTO4, MSH3, MTCL2, MTG1, MTHFD1L, MTIF3, MTSS1, MTURN, MUC3A, MUC5AC, MUC6, MXD4, MXI1, MXRA8, MYB, MYDGF, MYO10, MYO15B, MYO1D, MYO1F, MYO7A, N4BP1, NAA11, NAA40, NADK, NADK2, NANP, NAPRT, NBPF1, NCK2, NCKAP5, NCLN, NCOA4, NDUFAB1, NDUFAF6, NDUFB7, NDUFC1, NDUFV1, NDUFV2, NEU2, NFATC1, NFIC, NFKBID, NHSL3, NID1, NKIRAS2, NKX1-1, NKX6-2, NLE1, NLGN1, NLRC3, NOC2L, NOC4L, NOD2, NOL9, NOM1, NOS1, NOS1AP, NPHP4, NPY4R, NR6A1, NRP2, NRSN2, NSUN2, NSUN6, NT5DC1, NUDT16L1, NUDT4, NUDT8, NUP210, OAF, OCA2, OGDHL, OLFML2B, OPTC, OR11H12, OR4C46, ORAI2, OSBPL2, OSGIN1, OTUB1, OVCA2, OXR1, PACC1, PALS2, PAPSS2, PARP12, PARVG, PATZ1, PAX5, PCBP3, PCCB, PCGF3, PCGF5, PCP4, PCSK5, PCYOX1L, PCYT1A, PDCD1, PDCD2L, PDE3A, PDE4D, PDE9A, PDF, PDGFB, PDLIM2, PDXK, PDZD8, PEAK3, PEPD, PER2, PFKFB3, PFKP, PGM1, PGPEP1, PHACTR3, PHAX, PHETA1, PHF11, PHLPP1, PHLPP2, PHYKPL, PIAS3, PIAS4, PID1, PIEZO1, PIEZO2, PIGO, PIGZ, PIM1, PISD, PITPNA, PITPNC1, PITPNM1, PKN1, PKP4, PLCG1, PLEC, PLEKHA2, PLEKHG2, PLEKHG3, PLIN2, PLPP3, PLPP6, PLXNA2, PMEPA1, PMF1, PNMA1, PNPLA6, PNPO, PODXL, POGLUT3, POLD1, POLDIP3, POLM, POLR1D, POLR2E, POLR2H, POLR3E, POLR3K, POTEA, PPIF, PPM1G, PPM1L, PPP1R14C, PPP1R16A, PPP1R35, PPP1R3D, PPP2R2C, PPP2R5B, PPP6R2, PRDM2, PRDM8, PRDX5, PREX1, PRKAR1B, PRKAR2B, PRMT1, PRMT6, PRMT7, PRR23E, PRR5, PRR5L, PRRG4, PSMB6, PSMD6, PSME1, PSPC1, PSTPIP2, PTCH1, PTGES2, PTK2, PTMS, PTPN18, PTPN23, PTPRE, PTPRM, PTPRU, PUF60, PUS1, PWP2, PWWP2B, PXDC1, PXDN, PYCARD, QPCTL, RAB11FIP1, RAB11FIP3, RAB37, RAB3D, RABGGTA, RABL6, RAD51D, RAD54B, RAD9A, RAI1, RALGDS, RANGAP1, RASA3, RASL11A, RAVER2, RBFOX1, RBMS1, RCAN1, REEP4, REPIN1, REPS1, RETREG1, REX1BD, RGCC, RGS14, RHOB, RHOC, RHOU, RILPL1, RITA1, RMDN3, RMND5B, RNF125, RNF126, RNF135, RNF227, RNF24, RNF25, RNF40, RNH1, ROCK1, ROR2, RP9, RPAP3, RPL10A, RPL22L1, RPL29, RPS21, RPS6KA4, RPS8, RPTOR, RPUSD1, RRAGD, RRP1, RRP12, RRP1B, RRP36, RSF1, RTF1, RTL6, RTP5, RUBCN, RUFY4, RUNX2, RUNX3, RWDD3, RYBP, S100A10, S1PR2, SALL3, SAP130, SATB2, SBF1, SBNO2, SCAMP2, SCARB1, SCCPDH, SCRIB, SDC1, SDC2, SDC3, SDF2L1, SDHAF1, SELENOO, SEMA4B, SEMA4D, SENP5, SEPTIN9, SERINC5, SERPINA2, SETD7, SF3A2, SFSWAP, SFXN1, SFXN3, SGCG, SGSM2, SGSM3, SH2D4B, SH3GLB2, SH3PXD2A, SHISAL1, SIK1, SIN3B, SINHCAF, SIPA1L1, SKIC8, SLAIN2, SLC12A2, SLC12A9, SLC13A4, SLC15A4, SLC16A13, SLC16A3, SLC17A9, SLC1A4, SLC1A5, SLC22A7, SLC25A1, SLC25A11, SLC25A24, SLC25A29, SLC25A42, SLC2A10, SLC2A8, SLC35F3, SLC37A1, SLC41A2, SLC43A3, SLC44A2, SLC46A1, SLC47A1, SLC4A11, SLC52A2, SLC66A2, SLC7A10, SLC7A6, SLX4, SMAD7, SMC5, SMOC2, SMYD5, SNAP23, SNTG1, SNX16, SNX18, SNX19, SNX32, SOCS1, SORT1, SOX1, SOX12, SPAAR, SPATA33, SPHK1, SPIN4, SPMIP1, SPOUT1, SPPL2B, SPRED2, SPRY2, SPRY3, SPSB1, SPSB3, SRL, SRPK2, SSBP4, SSTR5, ST18, ST3GAL4, STAT5A, STAU2, STIMATE-MUSTN1, STK10, STK25, STK32C, STRBP, STXBP1, STYX, SULF1, SURF2, SYDE2, SYK, SYNJ2, SYT2, TACC1, TAF4, TAF4B, TAFA5, TALDO1, TARS1, TAS2R40, TATDN2, TBC1D16, TBC1D2, TBC1D4, TBL1X, TBX3, TBXA2R, TCERG1L, TCF7, TCOF1, TCP11L1, TCTN2, TEFM, TEX22, TEX51, TFAP2C, TFAP4, TFDP1, TG, TGFBI, TGFBR1, THBD, TICRR, TIMCC, TIMMDC1, TIPE1, TLE1, TLNRD1, TLR10, TLR2, TM6SF1, TM7SF2, TMBIM1, TMEM101, TMEM106C, TMEM119, TMEM120B, TMEM129, TMEM130, TMEM131L, TMEM132D, TMEM135, TMEM141, TMEM158, TMEM170B, TMEM223, TMEM242, TMEM255B, TMEM63B, TMEM86A, TMEM97, TMPRSS9, TMUB1, TNFRSF19, TNFSF8, TNFSF9, TNRC18, TNRC6C, TOB2, TOR3A, TOR4A, TP53TG3B, TPD52L2, TPM4, TPTE, TRABD, TRABD2A, TRAF3IP3, TRAPPC10, TRERF1, TRIB3, TRIM14, TRIM32, TRIM47, TRIM49B, TRIM62, TRIP6, TRPC1, TRPM4, TRPM5, TRPV4, TRPV6, TSC2, TSEN34, TSPAN3, TTC39B, TTC7B, TTC9, TTLL2, TTLL4, TTYH2, TUBB2A, TUBGCP3, TUBGCP4, TWIST2, TXNDC17, TXNDC5, TXNRD2, TYMP, TYMS, UAP1L1, UBE2K, UBE2QL1, UCN3, UGT2B4, ULK4, UNC119B, UNC45A, UNC45B, UNKL, UPK3A, URB1, USP13, USP19, USP31, USP43, USP49, USP6NL, UST, VAMP2, VANGL1, VAV2, VEGFA, VGLL4, VIPR2, VKORC1, VMA22, VPS26B, VSIR, VWA8, VWC2, WAPL, WDR18, WDR4, WDR83OS, WEE1, WNK2, WNT7B, WRAP73, WWC2, XRCC3, XYLT2, YARS1, YARS2, YDJC, YOD1, YTHDF1, YWHAZ, ZBTB17, ZBTB24, ZBTB48, ZBTB7A, ZBTB7C, ZDHHC11, ZDHHC14, ZDHHC18, ZDHHC2, ZDHHC23, ZDHHC5, ZDHHC7, ZFP1, ZFP36L1, ZFP36L2, ZFP82, ZFR, ZFTRAF1, ZIC3, ZMAT4, ZMIZ1, ZNF14, ZNF140, ZNF141, ZNF142, ZNF146, ZNF169, ZNF17, ZNF200, ZNF236, ZNF254, ZNF264, ZNF274, ZNF316, ZNF331, ZNF335, ZNF34, ZNF347, ZNF382, ZNF436, ZNF441, ZNF469, ZNF471, ZNF487, ZNF496, ZNF518B, ZNF527, ZNF530, ZNF536, ZNF550, ZNF555, ZNF557, ZNF569, ZNF57, ZNF580, ZNF581, ZNF583, ZNF594, ZNF623, ZNF627, ZNF653, ZNF669, ZNF689, ZNF7, ZNF707, ZNF709, ZNF71, ZNF716, ZNF77, ZNF792, ZNF805, ZNF823, ZNF875, ZNF891, ZNF92, ZNHIT1, ZNRF1, ZSCAN25, ZSWIM4, ZXDA
Column: 41467_2019_9970_MOESM13_ESM.xls-intersect_CFMS_H3K4me1_d3_annot-Nearest_Ensembl
Caption: Supplementary Data 10

Genes (1237): AACS, ABCA13, ABCC5, ABCG1, ABHD17C, ABLIM2, ABR, ACAP3, ACKR3, ACP5, ACSS1, ACTL7B, ACTR3B, ACTRT2, ACYP1, ADAM12, ADAM15, ADAR, ADARB2, ADCK5, ADCYAP1R1, ADIG, ADISSP, ADM, ADO, ADSL, AFG2B, AGAP1, AGL, AGPAT2, AGPAT3, AHCY, AHDC1, AJAP1, AK3, ALAD, ALDH2, ALDH3B2, ALDOA, ALG1, ALG10, ALG10B, ALG6, ALK, ALKBH4, ALKBH5, AMN, ANAPC1, ANAPC4, ANKRD13D, ANKRD27, ANKRD30BL, ANKRD39, ANKRD52, ANPEP, ANXA2, ANXA4, AP1M1, AP1S1, AP2A2, APOLD1, ARFGEF2, ARHGAP45, ARHGEF4, ARID3B, ARID5A, ARL17B, ARL4C, ARL6IP4, ARMC5, ARMH3, ARNT2, ARPC5L, ARRDC1, ARSA, ASAP2, ASB1, ASGR1, ASGR2, ASL, ATAD2B, ATG4D, ATN1, ATP10A, ATP13A2, ATP4A, ATP8B1, ATRN, AVEN, B3GALT4, B4GALNT4, BAG3, BAGE, BAHD1, BCKDK, BCL11A, BCL2, BCR, BDP1, BEGAIN, BEND6, BET1L, BICC1, BIN1, BMAL1, BMP2, BNC2, BNIP3, BOK, BOLA3, BPI, BRD1, BRD7, BRD9, BRF1, BRI3BP, BTBD6, BTG3, BUB3, C10orf120, C12orf75, C14orf180, C16orf54, C16orf82, C17orf67, C1orf21, C1orf216, C1orf52, C3orf70, C4orf36, C5AR1, C6orf136, C7orf33, C9orf40, CABLES1, CACNA1I, CACNB3, CACNG1, CALML5, CALY, CAMK1, CAMK1D, CAMSAP1, CAMTA1, CAPZB, CARTPT, CASP2, CASP7, CASQ1, CASZ1, CBFA2T3, CBX1, CCAR2, CCDC200, CCL17, CCND3, CCNE1, CCT7, CCT8L2, CD300A, CD300H, CD58, CD59, CDC25A, CDC27, CDC42EP4, CDCP2, CDH4, CDHR2, CDK14, CDK2AP1, CDK5R1, CDKN2B, CDPF1, CDYL2, CELF2, CELF5, CEP41, CEP72, CEP78, CFAP20, CHD5, CHID1, CHKA, CHLSN, CHST2, CISD3, CIZ1, CKS2, CLASRP, CLCN7, CLK3, CLMN, CLNS1A, CLPP, CLSTN1, CLTB, CMKLR1, CNNM2, CNNM3, CNOT3, CNRIP1, CNTNAP5, COA7, COASY, COBL, COG7, COL22A1, COMMD5, COPS6, COPS7B, COPS8, CPEB3, CPM, CPSF1, CPVL, CRB2, CRIM1, CROCC, CRTC3, CRYL1, CSF2RB, CSK, CTF1, CTNND2, CTSL, CUL7, CWH43, CYB561D1, CYBRD1, CYC1, CYP46A1, CYP4F12, CYP4F2, CYRIA, CYTH3, D2HGDH, DAAM1, DAB2IP, DAGLB, DBNDD2, DCAF10, DCBLD1, DCLK1, DCTD, DCUN1D2, DDIT4, DDRGK1, DDX51, DECR2, DEFB115, DENND11, DENND5A, DEPDC1B, DEPTOR, DFFA, DGKG, DGKH, DHCR7, DHTKD1, DIABLO, DIS3L2, DLG2, DLGAP4, DNAJB6, DNAJC3, DNAJC30, DNMT1, DNPH1, DOCK10, DOK3, DPF1, DSCAM, DUS1L, DUS2, DUSP16, DUSP23, DVL1, DYRK1B, DYSF, E2F3, E2F5, E2F6, ECPAS, EDF1, EDN3, EEF1AKMT3, EEF1B2, EEPD1, EFCAB13, EFCAB6, EFHC1, EHBP1, EHD1, EIF2AK2, EIF4A3, EIF4E3, EIF4ENIF1, EIF5A, ELAVL3, ELK3, EMB, EMC9, EOGT, EPAS1, EPB41, EPHA3, EPS15L1, ERCC3, ERG, ERI2, ERMP1, ESPNL, ESYT1, ESYT2, EVI5L, EVL, EXD3, EXO5, EXOC6, EXOSC6, F11, FAAP100, FADS2, FAIM, FAM117A, FAM167A, FAM184A, FAM20A, FAM20C, FAM222A, FAM53A, FAM89B, FANK1, FAR2, FASN, FBN2, FBXO21, FBXW4, FCER2, FCGRT, FCMR, FCN1, FES, FGD3, FGFBP3, FHDC1, FHIP2B, FHOD1, FIS1, FKBP4, FLII, FLT1, FLVCR1, FLYWCH1, FLYWCH2, FN3KRP, FOSL1, FOXO1, FRAT1, FRG2B, FRMD4B, FRMD8, FSCN1, FSCN2, FUCA2, FURIN, FYN, FZD2, FZD7, FZD8, GADD45A, GALE, GALNT17, GALNT18, GALNT9, GALR1, GAP43, GAPVD1, GARIN5A, GATA3, GATD3, GCH1, GCNT1, GCNT2, GCNT4, GEMIN4, GEMIN7, GFER, GFOD1, GFRA2, GGTA1, GID4, GIT1, GK5, GLDC, GLI4, GLMP, GLRX3, GMDS, GMEB2, GMPPB, GNA15, GNB1L, GOLM1, GON4L, GOT2, GPC1, GPHN, GPN3, GPR137C, GPR15LG, GPR35, GRB10, GRHL1, GRIN2A, GRM4, GSE1, GTF2I, GUSB, GYG1, H2AX, H3C4, HAAO, HABP4, HARS2, HCFC2, HCN1, HDAC3, HDGFL2, HEBP2, HEG1, HEMK1, HERC3, HEXB, HEXIM1, HFM1, HIGD1A, HINT2, HIP1, HK1, HMCES, HMG20B, HNF1A, HRAS, HS3ST2, HS6ST1, HSH2D, HSPB9, HSPBP1, HTR7, HTRA1, ICA1, ICE1, IDH3A, IER3IP1, IFFO2, IFITM10, IFRD2, IFT140, IGF2BP2, IL12RB1, IL31RA, INF2, INKA2, INPP5A, INPP5E, INSIG1, INSR, INTS1, IPO5, IPPK, IQGAP2, IQSEC1, IRX5, ITGAX, ITGB1BP1, ITGB5, ITPRIPL2, JADE2, JAG1, JAKMIP1, JMY, KATNAL1, KCNAB2, KCNB1, KCNH2, KCNIP3, KCNJ18, KCNK9, KCNMA1, KCNN4, KCNQ1, KCNQ3, KCTD1, KCTD11, KCTD15, KDELR1, KDM4B, KDM5B, KEAP1, KIAA0232, KIF1C, KIF21B, KIF22, KIF23, KISS1, KLF2, KLF6, KLF9, KLHL11, KLHL17, KLHL38, KLHL42, KNDC1, KPNA1, KSR2, L2HGDH, LAMC3, LARP1B, LBR, LBX2, LDLRAD4, LETM1, LGR6, LHFPL2, LIMD1, LIMK2, LITAF, LLGL1, LMF1, LMNB2, LMO2, LMTK3, LOC102724652, LRCH4, LRP8, LRPAP1, LRRC14, LRRC24, LRRC27, LRRC59, LRRFIP1, LRSAM1, LSM10, LSM12, LSM14A, LSM3, LSM4, LY6D, LYL1, LZTS2, MACF1, MACROH2A2, MAD1L1, MADCAM1, MAEA, MAG, MAGEL2, MAGI3, MAMDC2, MAML3, MAN1C1, MAN2B2, MAP4K4, MAP4K5, MAP7, MARCKS, MB, MBLAC1, MBLAC2, MBOAT7, MBP, MCAT, MCFD2, MCM5, MCM7, MDFIC, ME1, MFSD2A, MGLL, MICAL2, MIDEAS, MIER2, MIER3, MIF, MLX, MLYCD, MMEL1, MN1, MND1, MON1A, MORN1, MOSMO, MOSPD3, MPC1, MPG, MPV17L2, MRM1, MRNIP, MRPL20, MRPL23, MRPL4, MRPL43, MRPS2, MRPS25, MRPS26, MRPS28, MRPS34, MRTFB, MRTO4, MSH3, MTCL2, MTG1, MTHFD1L, MTIF3, MTSS1, MTURN, MUC3A, MUC5AC, MUC6, MXD4, MXI1, MXRA8, MYB, MYDGF, MYO10, MYO15B, MYO1D, MYO1F, MYO7A, N4BP1, NAA11, NAA40, NADK, NADK2, NANP, NAPRT, NBPF1, NCK2, NCKAP5, NCLN, NCOA4, NDUFAB1, NDUFAF6, NDUFB7, NDUFC1, NDUFV1, NDUFV2, NEU2, NFATC1, NFIC, NFKBID, NHSL3, NID1, NKIRAS2, NKX1-1, NKX6-2, NLE1, NLGN1, NLRC3, NOC2L, NOC4L, NOD2, NOL9, NOM1, NOS1, NOS1AP, NPEPL1, NPHP4, NPY4R, NR6A1, NRP2, NRSN2, NSUN2, NSUN6, NT5DC1, NUDT16L1, NUDT4, NUDT8, NUP210, OAF, OCA2, OGDHL, OLFML2B, OPTC, OR11H12, OR4C46, ORAI2, OSBPL2, OSGIN1, OTUB1, OVCA2, OXR1, PACC1, PAPSS2, PARP12, PARVG, PATZ1, PAX5, PCBP3, PCCB, PCGF3, PCGF5, PCP4, PCSK5, PCYOX1L, PCYT1A, PDCD1, PDCD2L, PDE3A, PDE4D, PDE9A, PDF, PDGFB, PDLIM2, PDXK, PDZD8, PEAK3, PEPD, PER2, PFKFB3, PFKP, PGM1, PGPEP1, PHACTR3, PHAX, PHETA1, PHF11, PHLPP1, PHLPP2, PHYKPL, PIAS3, PIAS4, PID1, PIEZO1, PIEZO2, PIGO, PIGZ, PIM1, PISD, PITPNA, PITPNC1, PITPNM1, PKN1, PKP4, PLCG1, PLEC, PLEKHA2, PLEKHG2, PLEKHG3, PLIN2, PLPP3, PLPP6, PLXNA2, PMEPA1, PMF1, PMS2, PNMA1, PNPLA6, PNPO, PODXL, POGLUT3, POLD1, POLDIP3, POLM, POLR1D, POLR2E, POLR2H, POLR3E, POLR3K, POTEA, PPIF, PPM1G, PPM1L, PPP1R14C, PPP1R16A, PPP1R35, PPP1R3D, PPP2R2C, PPP2R5B, PPP6R2, PRDM2, PRDM8, PRDX5, PREX1, PRKAR1B, PRKAR2B, PRMT1, PRMT6, PRMT7, PRR23E, PRR5, PRR5L, PRRG4, PSMB6, PSMD6, PSME1, PSPC1, PSTPIP2, PTCH1, PTGES2, PTK2, PTMS, PTPN18, PTPN23, PTPRE, PTPRM, PTPRU, PUF60, PUS1, PWP2, PWWP2B, PXDC1, PXDN, PYCARD, QPCTL, RAB11FIP1, RAB11FIP3, RAB37, RAB3D, RABGGTA, RABL6, RAD51D, RAD54B, RAD9A, RAI1, RALGDS, RANGAP1, RASA3, RASL11A, RAVER2, RBFOX1, RBMS1, RCAN1, REEP4, REPIN1, REPS1, RETREG1, REX1BD, RGCC, RGS14, RHOB, RHOC, RHOU, RILPL1, RITA1, RMDN3, RMND5B, RNF125, RNF126, RNF135, RNF227, RNF24, RNF25, RNF40, RNH1, ROCK1, ROR2, RP9, RPAP3, RPL10A, RPL22L1, RPL29, RPS21, RPS6KA4, RPS8, RPTOR, RPUSD1, RRAGD, RRP1, RRP12, RRP1B, RRP36, RSF1, RTF1, RTL6, RTP5, RUBCN, RUFY4, RUNX2, RUNX3, RWDD3, RYBP, S100A10, S1PR2, S1PR3, SALL3, SAP130, SATB2, SBF1, SBNO2, SCAMP2, SCARB1, SCCPDH, SCRIB, SDC1, SDC2, SDC3, SDF2L1, SDHAF1, SELENOO, SEMA4B, SEMA4D, SENP5, SERINC5, SERPINA2, SETD7, SF3A2, SFSWAP, SFXN1, SFXN3, SGCG, SGSM2, SGSM3, SH2D4B, SH3GLB2, SH3PXD2A, SHISAL1, SIK1, SIN3B, SINHCAF, SIPA1L1, SKIC8, SLAIN2, SLC12A2, SLC12A9, SLC13A4, SLC15A4, SLC16A13, SLC16A3, SLC17A9, SLC1A4, SLC1A5, SLC22A7, SLC25A1, SLC25A11, SLC25A24, SLC25A29, SLC25A42, SLC2A10, SLC2A8, SLC35F3, SLC37A1, SLC41A2, SLC43A3, SLC44A2, SLC46A1, SLC47A1, SLC4A11, SLC52A2, SLC66A2, SLC7A10, SLC7A6, SLX4, SMAD7, SMC5, SMOC2, SMYD5, SNAP23, SNTG1, SNX16, SNX18, SNX19, SNX32, SOCS1, SORT1, SOX1, SOX12, SPAAR, SPATA33, SPHK1, SPIN4, SPOUT1, SPPL2B, SPRED2, SPRY2, SPRY3, SPSB1, SPSB3, SRL, SRPK2, SSBP4, SSTR5, ST18, ST3GAL4, STAT5A, STAU2, STIMATE-MUSTN1, STK10, STK25, STK32C, STRBP, STXBP1, STYX, SULF1, SURF2, SYDE2, SYK, SYNJ2, SYT2, TACC1, TAF4, TAF4B, TAFA5, TALDO1, TARS1, TAS2R40, TATDN2, TBC1D16, TBC1D2, TBC1D4, TBL1X, TBX3, TBXA2R, TCERG1L, TCF7, TCOF1, TCP11L1, TCTN2, TEFM, TEX22, TEX51, TFAP2C, TFAP4, TFDP1, TG, TGFBI, TGFBR1, THBD, TICRR, TIMCC, TIMMDC1, TIPE1, TLE1, TLNRD1, TLR10, TLR2, TM6SF1, TM7SF2, TMBIM1, TMEM101, TMEM106C, TMEM119, TMEM120B, TMEM129, TMEM130, TMEM131L, TMEM132D, TMEM135, TMEM141, TMEM158, TMEM170B, TMEM223, TMEM242, TMEM255B, TMEM63B, TMEM86A, TMEM97, TMPRSS9, TMUB1, TNFRSF19, TNFSF8, TNFSF9, TNRC18, TNRC6C, TOB2, TOR3A, TOR4A, TP53TG3B, TPD52L2, TPM4, TPTE, TRABD, TRABD2A, TRAF3IP3, TRAPPC10, TRERF1, TRIB3, TRIM14, TRIM32, TRIM47, TRIM49B, TRIM62, TRIP6, TRPC1, TRPM4, TRPM5, TRPV4, TRPV6, TSC2, TSEN34, TSPAN3, TTC39B, TTC7B, TTC9, TTLL2, TTLL4, TTYH2, TUBB2A, TUBGCP3, TUBGCP4, TWIST2, TXNDC17, TXNDC5, TXNRD2, TYMP, TYMS, UAP1L1, UBE2K, UBE2QL1, UCN3, UGT2B4, ULK4, UNC119B, UNC45A, UNC45B, UNKL, UPK3A, URB1, USP13, USP19, USP31, USP43, USP49, USP6NL, UST, VAMP2, VANGL1, VAV2, VEGFA, VGLL4, VIPR2, VKORC1, VMA22, VPS26B, VSIR, VWA8, VWC2, WAPL, WDR18, WDR4, WDR83OS, WEE1, WNK2, WNT7B, WRAP73, WWC2, XRCC3, XYLT2, YARS1, YARS2, YDJC, YOD1, YTHDF1, YWHAZ, ZBTB17, ZBTB24, ZBTB48, ZBTB7A, ZBTB7C, ZDHHC11, ZDHHC14, ZDHHC18, ZDHHC2, ZDHHC23, ZDHHC5, ZDHHC7, ZFHX3, ZFP1, ZFP36L1, ZFP36L2, ZFP82, ZFR, ZFTRAF1, ZIC3, ZMAT4, ZMIZ1, ZNF14, ZNF140, ZNF141, ZNF142, ZNF146, ZNF169, ZNF17, ZNF200, ZNF236, ZNF254, ZNF264, ZNF274, ZNF316, ZNF331, ZNF335, ZNF34, ZNF347, ZNF382, ZNF436, ZNF441, ZNF469, ZNF471, ZNF487, ZNF496, ZNF518B, ZNF527, ZNF530, ZNF536, ZNF550, ZNF555, ZNF557, ZNF569, ZNF57, ZNF580, ZNF581, ZNF583, ZNF594, ZNF623, ZNF627, ZNF653, ZNF669, ZNF689, ZNF7, ZNF707, ZNF709, ZNF71, ZNF716, ZNF77, ZNF792, ZNF805, ZNF823, ZNF875, ZNF891, ZNF92, ZNHIT1, ZNRF1, ZSCAN25, ZSWIM4, ZXDA
Column: 41467_2019_9970_MOESM13_ESM.xls-intersect_CFMS_H3K4me1_d3_annot-Gene_Name
Caption: Supplementary Data 10

Genes (610): AACS, ABCA13, ABCC6, ABCG1, ABLIM2, ABLIM3, ACKR3, ACP3, ACSBG2, ACSL3, ACTL6B, ACTL7B, ACTL9, ACTN1, ACTR3B, ACTRT2, ADAM12, ADAMTS12, ADAR, ADCY3, ADCYAP1R1, ADGRL1, ADIG, AGAP1, AGPAT3, AJAP1, ALDH1A3, ALDH3B2, ALDOA, ALG10, ALG10B, ALK, AMN, ANKRD30BL, ANO2, ARC, ARF1, ARHGEF1, ARHGEF16, ARHGEF19, ARHGEF4, ARL4C, ARNT2, ASAP2, ASB1, ASB6, ASGR1, ASGR2, ASPHD2, ASS1, ATP12A, AXL, B4GALNT4, BATF3, BCAS1, BCL2, BCO1, BEGAIN, BIN1, BMERB1, BPIFB6, BUB3, C10orf120, C14orf180, C17orf67, C1QB, C2CD2, C3orf22, C7orf33, CACHD1, CACNA1I, CACNA2D3, CACNG1, CALB2, CALN1, CAMK2A, CAMSAP1, CAMTA1, CARD11, CASQ1, CASZ1, CCL17, CCN4, CCND3, CCT8L2, CD300A, CD82, CDC16, CDCP2, CDH22, CDH4, CDH5, CDHR1, CDRT4, CDYL2, CEACAM20, CEBPD, CELF5, CELSR1, CEP170B, CEP192, CES5A, CFAP184, CHD5, CHRFAM7A, CHRNB3, CHST11, CHST8, CHSY1, CKS2, CLDN14, CLDN23, CLMN, CMKLR1, CNGB1, COBL, COL22A1, COL27A1, COMP, COPS8, CPAMD8, CPN2, CPNE2, CPSF4L, CPXM2, CPZ, CRB2, CRYAA, CRYL1, CSF3R, CSMD1, CST11, CST3, CTNND2, CTTN, CWH43, CYP26B1, DAB2IP, DAGLA, DCLK1, DCTD, DEFB115, DENND2B, DFFB, DICER1, DIO3, DIRAS2, DLGAP1, DLGAP5, DMRTB1, DNAJA2, DNAJB6, DOCK10, DPEP1, DPH2, DPH7, DPYSL2, DRAXIN, DRD1, DSCAM, DSCAML1, DYRK1A, DYSF, EDN2, EDN3, EEF1A2, EFCAB6, EIF3D, ELAVL3, ELFN1, ELK3, ELN, EMB, ERG, ETV4, EVC2, FADD, FAM135B, FAM149A, FAM204A, FAM3B, FAM53A, FAT2, FBN3, FBRSL1, FBXO7, FCMR, FCN1, FGD3, FGF3, FGFBP1, FLRT1, FOXI2, FSCN2, FSTL4, FZD10, FZD2, GABBR2, GALNT16, GALNT18, GALNTL5, GALR1, GAPVD1, GAS6, GCNT2, GDF6, GFRA2, GGTLC1, GGTLC2, GLIS1, GLRX3, GML, GOLM1, GPA33, GPAT2, GPRIN1, GPRIN2, GREM2, GRIN2A, GRK7, GRM4, GSE1, GSG1L, GSTT2B, GYPC, H1-10, HAPLN3, HAUS7, HIVEP3, HNF1A, HRH4, HS6ST1, HSH2D, HYDIN, IFITM10, IGLL1, IL12RB1, IL12RB2, IL22RA2, IL27, IL31RA, INMT, INPP5A, INSIG1, INSR, IQGAP2, IRF4, IRX1, ITGB1BP1, ITIH3, JCAD, KANK4, KAT14, KAZN, KCNB1, KCNF1, KCNH2, KCNIP1, KCNIP3, KCNIP4, KCNJ12, KCNJ18, KCNJ6, KCNK9, KCNMA1, KCNQ3, KCNT1, KCTD15, KIF17, KIF23, KISS1, KLHL26, KLHL38, KRTAP5-11, KSR2, LAMC3, LBHD2, LDLRAD3, LDLRAP1, LEP, LIG4, LIPI, LMF1, LOC102724652, LOC124900286, LOXHD1, LRCH4, LRRC18, LRRC27, LSM14A, LY6D, MAG, MAGEL2, MAMDC2, MAN2B2, MAP3K4, MASP2, MB, MBP, MCFD2, MCM5, MEGF6, MEX3D, MGAM2, MINAR1, MINDY4, MLPH, MMP24, MN1, MPHOSPH6, MPP2, MRM1, MROH5, MSRA, MTSS1, MUC3A, MUC5AC, MUC6, MXRA8, MYT1, MYT1L, N4BP1, NCAPG2, NCK2, NDRG1, NEDD9, NFATC1, NFATC2, NFIC, NFIX, NID1, NINL, NIPSNAP3B, NKX1-1, NLRC3, NOC4L, NOD2, NOS1, NPS, NPTX1, NPY4R, NSG2, NSMCE3, NSUN6, NTF3, NUB1, NWD1, NXNL2, OGDHL, OLFM1, OLFML3, ONECUT3, OPCML, OPTC, OR11H12, OR4C46, PACRG, PALD1, PALLD, PARVG, PCBP3, PCNT, PCP4, PDCD1, PDE10A, PDE2A, PDE6B, PDE9A, PDGFA, PEPD, PFKFB3, PFKP, PGBD2, PGM1, PHACTR3, PHYKPL, PIAS4, PIEZO2, PKD1L1, PKD1L2, PKN2, PKP1, PLEKHA2, PLG, PLXNA2, PLXNA4, PMEPA1, PODN, PON1, POTEA, PPIF, PPP1R14C, PPP2R2C, PPP5C, PPP6R2, PRCD, PRDM1, PRICKLE2, PRIMA1, PRKX, PRLH, PRR22, PRR23E, PSAPL1, PSAT1, PSMB1, PSMC2, PTCH1, PTGIS, PTPN20, PTPRS, PWWP2B, PXDC1, PXDN, PXDNL, RAB11FIP2, RAB37, RAMP1, RAP2A, RASA3, RASGRF1, RASGRF2, RBFOX1, RBFOX3, REELD1, REPIN1, RFK, RFTN1, RGS3, RGS9, RHOU, RHPN1, RILPL1, RIOX2, RNF4, RNFT2, ROCK1, ROR2, RPTOR, RSPO4, RTP3, RTP5, RUFY4, RXRA, RYBP, SAA4, SALL1, SALL3, SARDH, SBK3, SCAF4, SCARA5, SCNN1G, SCRG1, SDC1, SDK1, SDR9C7, SDS, SECISBP2, SELENON, SEMA4D, SENP5, SEPTIN9, SERPINA12, SERPINA5, SEZ6L, SFMBT2, SFSWAP, SH3BGR, SH3BP4, SH3PXD2A, SH3TC1, SHC2, SHH, SHISA6, SHISA7, SHISAL1, SLC13A4, SLC22A12, SLC22A7, SLC28A3, SLC2A5, SLC2A6, SLC45A1, SLC4A3, SLC6A3, SLC9A1, SLC9A3, SMAD7, SMIM24, SMNDC1, SMOC2, SNORC, SOX1, SOX9, SP3, SPATC1, SPI1, SPIN4, SPPL2B, SPRY3, SRC, SRL, SSTR5, SSX2IP, ST18, STAP2, STC2, STH, STK25, SULF2, SULT2B1, SULT4A1, SURF4, SVIL, SYK, SYNJ2, SYT2, SYT8, TAB2, TACC1, TAFA5, TARS1, TAS2R40, TBC1D2, TBCEL, TBL2, TBX5, TCERG1L, TCP11, TECRL, TEX29, TFAP2C, TFCP2L1, TFDP1, TFF3, THBS2, TIAM1, TINCR, TIPE1, TMC5, TMC6, TMEM119, TMEM132B, TMEM170B, TMEM177, TMEM179, TMEM221, TMEM255B, TMEM270, TMEM52, TMEM72, TMSB10, TNFRSF19, TPM4, TPO, TPTE, TRAPPC10, TRIM32, TRIM49B, TRIML1, TRMU, TRPM5, TRPV3, TRPV4, TSHZ3, TTLL1, TXNL1, UBASH3A, UBE2QL1, UBE2V2, UBIAD1, UCN3, UNC13A, UNC5A, UNCX, UPK3A, URI1, UTS2, VAC14, VAPA, VAV2, VIPR2, VSTM2B, VWC2, WDR5, WFDC1, WNK2, WNT3A, WNT7B, WSCD2, XRCC5, ZAR1L, ZBTB18, ZBTB40, ZDHHC11, ZFAND6, ZNF32, ZNF385B, ZNF423, ZNF436, ZNF469, ZNF536, ZNF557, ZNF579, ZNF716, ZNF92, ZNRF4, ZSWIM4, ZXDA
Column: 41467_2019_9970_MOESM7_ESM.xls-intersect_CFMS_EGRI_d0_annotate-Nearest_Ensembl
Caption: experiments in whole monocyte extracts, which demonstrated an interaction between the two proteins (Fig. **4**)  Supplementary Data 4

Genes (613): AACS, ABCA13, ABCC6, ABCG1, ABLIM2, ABLIM3, ACKR3, ACP3, ACSBG2, ACSL3, ACTL6B, ACTL7B, ACTL9, ACTN1, ACTR3B, ACTRT2, ADAM12, ADAMTS12, ADAR, ADCY3, ADCYAP1R1, ADGRL1, ADIG, AGAP1, AGPAT3, AJAP1, ALDH1A3, ALDH3B2, ALDOA, ALG10, ALG10B, ALK, AMN, ANKRD30BL, ANO2, ARC, ARF1, ARHGEF16, ARHGEF19, ARHGEF4, ARL4C, ARNT2, ASAP2, ASB1, ASB6, ASGR1, ASGR2, ASPHD2, ASS1, ATP12A, AXL, B4GALNT4, BAGE, BATF3, BCAS1, BCL2, BCO1, BEGAIN, BIN1, BMERB1, BPIFB6, BUB3, C10orf120, C14orf180, C16orf82, C17orf67, C1QB, C2CD2, C3orf22, C7orf33, CACHD1, CACNA1I, CACNA2D3, CACNG1, CALB2, CALN1, CAMK2A, CAMSAP1, CAMTA1, CARD11, CASQ1, CASZ1, CCL17, CCN4, CCND3, CCT8L2, CD300A, CD82, CDC16, CDCP2, CDH22, CDH4, CDH5, CDHR1, CDRT4, CDYL2, CEACAM20, CEBPD, CELF5, CELSR1, CEP170B, CEP192, CES5A, CFAP184, CHD5, CHRFAM7A, CHRNB3, CHST11, CHST8, CHSY1, CKS2, CLDN14, CLDN23, CLMN, CMKLR1, CNGB1, COBL, COL22A1, COL27A1, COMP, COPS8, CPAMD8, CPN2, CPNE2, CPSF4L, CPXM2, CPZ, CRB2, CRYAA, CRYL1, CSF3R, CSMD1, CST11, CST3, CTNND2, CTTN, CWH43, CYP26B1, DAB2IP, DAGLA, DCLK1, DCTD, DEFB115, DENND2B, DFFB, DICER1, DIO3, DIRAS2, DLGAP1, DLGAP5, DMRTB1, DNAJA2, DNAJB6, DOCK10, DPEP1, DPH2, DPH7, DPYSL2, DRAXIN, DRD1, DSCAM, DSCAML1, DYRK1A, DYSF, EDN2, EDN3, EEF1A2, EFCAB6, EIF3D, ELAVL3, ELFN1, ELK3, ELN, EMB, ERG, ETV4, EVC2, FADD, FAM135B, FAM149A, FAM204A, FAM3B, FAM53A, FAT2, FBN3, FBRSL1, FBXO7, FCMR, FCN1, FGD3, FGF3, FGFBP1, FLRT1, FOXI2, FSCN2, FSTL4, FZD10, FZD2, GABBR2, GALNT16, GALNT18, GALNTL5, GALR1, GAPVD1, GAS6, GCNT2, GDF6, GFRA2, GGTLC1, GGTLC2, GLIS1, GLRX3, GML, GOLM1, GPA33, GPAT2, GPRIN1, GPRIN2, GREM2, GRIFIN, GRIN2A, GRK7, GRM4, GSE1, GSG1L, GSTT2B, GYPC, H1-10, HAPLN3, HAUS7, HIVEP3, HNF1A, HRH4, HS6ST1, HSH2D, HYDIN, IFITM10, IGLL1, IL12RB1, IL12RB2, IL22RA2, IL27, IL31RA, INMT, INPP5A, INSIG1, INSR, IQGAP2, IRF4, IRX1, ITGB1BP1, ITIH3, JCAD, KANK4, KAT14, KAZN, KCNB1, KCNF1, KCNH2, KCNIP1, KCNIP3, KCNIP4, KCNJ12, KCNJ18, KCNJ6, KCNK9, KCNMA1, KCNQ3, KCNT1, KCTD15, KIF17, KIF23, KISS1, KLHL26, KLHL38, KRTAP5-11, KSR2, LAMC3, LBHD2, LDLRAD3, LDLRAP1, LEP, LIG4, LIPI, LMF1, LOC102724652, LOC728392, LOXHD1, LRCH4, LRRC18, LRRC27, LSM14A, LY6D, MAG, MAGEL2, MAMDC2, MAN2B2, MAP3K4, MASP2, MB, MBP, MCFD2, MCM5, MEGF6, MEX3D, MGAM2, MINAR1, MINDY4, MLPH, MMP24, MN1, MPHOSPH6, MPP2, MRM1, MROH5, MSRA, MTSS1, MUC3A, MUC5AC, MUC6, MXRA8, MYT1, MYT1L, N4BP1, NCAPG2, NCK2, NDRG1, NEDD9, NFATC1, NFATC2, NFIC, NFIX, NID1, NINL, NIPSNAP3B, NKX1-1, NLRC3, NOC4L, NOD2, NOS1, NPS, NPTX1, NPY4R, NSG2, NSMCE3, NSUN6, NTF3, NUB1, NWD1, NXNL2, OGDHL, OLFM1, OLFML3, ONECUT3, OPCML, OPTC, OR11H12, OR4C46, PACRG, PALD1, PALLD, PARVG, PCBP3, PCNT, PCP4, PDCD1, PDE10A, PDE2A, PDE6B, PDE9A, PDGFA, PEPD, PFKFB3, PFKP, PGBD2, PGM1, PHACTR3, PHYKPL, PIAS4, PIEZO2, PKD1L1, PKD1L2, PKN2, PKP1, PLEKHA2, PLG, PLXNA2, PLXNA4, PMEPA1, PODN, PON1, POTEA, PPIF, PPP1R14C, PPP2R2C, PPP5C, PPP6R2, PRCD, PRDM1, PRICKLE2, PRIMA1, PRKX, PRLH, PRR22, PRR23E, PSAPL1, PSAT1, PSMB1, PSMC2, PTCH1, PTGIS, PTPN20, PTPRS, PWWP2B, PXDC1, PXDN, PXDNL, RAB11FIP2, RAB37, RAMP1, RAP2A, RASA3, RASGRF1, RASGRF2, RBFOX1, RBFOX3, REELD1, REPIN1, RFK, RFTN1, RGS3, RGS9, RHOU, RHPN1, RILPL1, RIOX2, RNF4, RNFT2, ROCK1, ROR2, RPTOR, RSPO4, RTP3, RTP5, RUFY4, RXRA, RYBP, S1PR3, SAA4, SALL1, SALL3, SARDH, SBK3, SCAF4, SCARA5, SCNN1G, SCRG1, SDC1, SDK1, SDR9C7, SDS, SECISBP2, SELENON, SEMA4D, SENP5, SERPINA12, SERPINA5, SEZ6L, SFMBT2, SFSWAP, SH3BGR, SH3BP4, SH3PXD2A, SH3TC1, SHC2, SHH, SHISA6, SHISA7, SHISAL1, SLC13A4, SLC22A12, SLC22A7, SLC28A3, SLC2A5, SLC2A6, SLC45A1, SLC4A3, SLC6A3, SLC9A1, SLC9A3, SMAD7, SMIM24, SMNDC1, SMOC2, SNORC, SOD2, SOX1, SOX9, SP3, SPATC1, SPI1, SPIN4, SPPL2B, SPRY3, SRC, SRL, SSTR5, SSX2IP, ST18, STAP2, STC2, STH, STK25, SULF2, SULT2B1, SULT4A1, SURF4, SVIL, SYK, SYNJ2, SYT2, SYT8, TAB2, TACC1, TAFA5, TARS1, TAS2R40, TBC1D2, TBCEL, TBL2, TBX5, TCERG1L, TCP11, TECRL, TEX29, TFAP2C, TFCP2L1, TFDP1, TFF3, THBS2, TIAM1, TINCR, TIPE1, TMC5, TMC6, TMEM119, TMEM132B, TMEM170B, TMEM177, TMEM179, TMEM221, TMEM255B, TMEM270, TMEM52, TMEM72, TMSB10, TNFRSF19, TPM4, TPO, TPTE, TRAPPC10, TRIM32, TRIM49B, TRIML1, TRMU, TRPM5, TRPV3, TRPV4, TSHZ3, TTLL1, TXNL1, UBASH3A, UBE2QL1, UBE2V2, UBIAD1, UCN3, UNC13A, UNC5A, UNCX, UPK3A, URI1, UTS2, VAC14, VAPA, VAV2, VIPR2, VSTM2B, VWC2, WDR5, WFDC1, WNK2, WNT3A, WNT7B, WSCD2, XRCC5, ZAR1L, ZBTB18, ZBTB40, ZDHHC11, ZFAND6, ZNF32, ZNF385B, ZNF423, ZNF436, ZNF469, ZNF536, ZNF557, ZNF579, ZNF716, ZNF92, ZNRF4, ZSWIM4, ZXDA
Column: 41467_2019_9970_MOESM7_ESM.xls-intersect_CFMS_EGRI_d0_annotate-Gene_Name
Caption: experiments in whole monocyte extracts, which demonstrated an interaction between the two proteins (Fig. **4**)  Supplementary Data 4

Paper: PMC6486619 (part 1 of 8)
